Gene lists read by software from the paper's tables and supplementary files (Rummagene). Names were converted to human gene symbols, whatever the organism studied; row order is not kept.

Genes (9): ADRM1 GZMB HK1 IFNG IGF2BP2 KHDRBS3 PRF1 UCHL5 YBX1
Column: ADVS-9999-e77030-s002.docx-1-Gene; ADVS-13-e77030-s002.docx-1-Gene

Paper: PMC13449536
